Source: Rummagene, which extracts columns of genes from supplementary tables. Genes are given as human symbols even where the study used another organism, and not in the table's order.

Genes (381): DLD, C8G, SPTB, PLG, HPR, CFD, FCN3, MMRN1, PGLYRP2, KPRP, GNAI2, PCYOX1, INF2, EEF2, FGL1, LRP5, F5, OIT3, CD5L, TTC14, NIPSNAP3A, PLEK, AMBP, ORM2, PLP2, CLTC, ADD1, RHOA, PECAM1, ITIH4, BIN2, CFI, PPIA, PTCHD4, RDH11, A2M, NEXN, STIM1, APOA5, FABP5, P4HB, VPS13A, CD14, GP1BB, CALML5, HSPA9, PKM, F2, SERPINA7, PTGDS, EMILIN1, PTPRJ, TUBB1, ACTBL2, SERPIND1, FLNB, ALDOA, CAPN1, CS, CCT7, CORO1A, PON1, PDIA6, ILK, CELSR2, CPN1, COL6A1, ITGB3, PRH1, PRAP1, PRG4, CTSD, DSTN, STXBP2, ITGA2, LDHA, APOM, TGM2, LGALS7, CCT4, PZP, EPB42, FN1, C8B, TPM4, SYTL4, VDAC3, EPB41, YWHAE, YWHAH, SERPINB12, ETFA, F8, CCT5, CLDN5, PIP, LHFPL2, CD9, MASP1, F12, C4BPA, CDC42, FBLN2, VWF, TGM3, FBLN5, PNP, SERPINA10, HBD, GOLGB1, ATP2A3, MYL9, SERPINC1, FGG, C6, APOE, CYB5R3, RAB8A, SELENOP, HSPB1, LYZ, APOL1, C1R, ORM1, F9, HSPD1, DNM1L, ZYX, ATP6V0C, FLOT1, ALKAL2, APCS, KLKB1, MTPN, B2M, C5, CD36, SH3BGRL3, DCD, SERPINA11, KRT1, CCT2, APOB, TCP1, DTNB, AFM, TERT, SPTA1, DSG1, CALR, HK1, APOH, SLC2A3, ITIH2, PROS1, ATP5PO, ATP5F1A, AHSG, TXN, CES1, IGFALS, IDH2, S100A9, APOA1, KRT10, LCN1, CD109, CAPNS1, TST, PF4, C9, EFEMP2, LCP1, GSN, ATP2A2, RHAG, MT-CO2, STOM, SERPINA1, HSPA5, CILP, TTN, FGB, DSC1, GPX3, CANX, TYMP, GNAZ, CLIC1, RPN1, KPLCE, APOD, ARPC1B, CAP1, STX11, ARG1, TLN1, FHIP2A, LPA, QSOX1, C1QC, C4B, HBB, SLC2A1, PF4V1, ITIH3, MAN1A1, TUBA4A, JUP, F11R, TUFM, CAPZB, VCL, HNF1A, VPS8, COLEC11, GAPDH, CFHR1, CORO1C, RAB27B, F13A1, COL6A3, FCN2, MTCH2, PAPLN, LDHB, BMP1, KRT6B, GPX1, PRDX6, PRSS3, COLEC10, YWHAB, GP1BA, MAPK1, SPP2, CCDC38, PTGS1, CFH, PKP1, APOA4, FBLN1, CAT, UQCRC1, AZGP1, RPE, CDSN, ATP5F1B, RTN4, FETUB, MASP2, SOD2, IGF2, ECM1, GC, HLA-A, PPP2R5C, PRKCB, CPB2, ACTB, PFN1, C1S, MDGA1, F13B, HSPA8, MDH2, KRT33B, C4BPB, A1BG, ITGA6, SERPING1, DSP, LBP, LGALS3BP, MYH10, C8A, MBL2, IGLL5, APOC3, ANK1, NID1, C3, TTR, HGFAC, PRDX2, TBXAS1, PRG2, GP9, JAKMIP3, EFEMP1, IGFBP2, CFP, KRT9, PPIB, COX5A, ATP5MG, ACTR3, FCGBP, ARPC3, YWHAG, CP, CD47, PNMA2, HLA-B, CPN2, PLTP, CCN5, TWF2, SLC4A1, SLC9A9, MYL6, MST1, AGT, HP, C4A, ADH4, VCP, TGFBI, ARPC2, RARRES2, CFL1, FGA, HSPA1L, APOA2, ANGPTL6, HSPG2, C1QB, ALOX12, PRDX1, CYP2A6, CRTAC1, SERPINA4, TF, PDIA3, YWHAZ, TGFB1, SERPINF2, LTBP1, FCGR2B, MYH9, HPX, CLU, TUBB8, FLNA, KNG1, SERPINA3, CDH1, HRG, VTN, TAGLN2, ITGA2B, NAP1L1, ADAM10, APOC1, PARVB, FIS1, ACTG1, TGM1, ACO2, CFB, CETP, C7, PPBP, FERMT3, CADM1, GNB1, ITIH1, SACM1L, ACTN1, RSU1, ZG16B, HLA-DRA, THBS1, ITGB1, ADGRF5, TREML1, GALNT2, CAVIN2, CSTA, ENDOD1, MYH14
Column: 12014_2017_9173_MOESM1_ESM.xlsx-proteinGroups-Unnamed_2
Caption: isolated from plasma fibrin clots prepared ex vivo from patients with VTE (Additional file **1**)  Additional file 1: Table 1. The list of proteins identified by MaxQuant software in plasma fibrin clots from patients with VTE, which were measured using MED FASP (LysC + Typsin + Chymotrypsin) method combined with LC-MS/MS and Total Protein Approach (TPA) (n = 4 per group)

Genes (18): APOH, FGA, F9, F12, PLG, F5, VWF, A2M, SERPINC1, FGB, FN1, F13A1, F2, SERPINF2, VTN, FGG, F8, F13B
Column: 12014_2017_Article_9173.nxml--Gene_names
Caption: isolated from plasma fibrin clots prepared ex vivo from patients with VTE (Additional file **1**)  The average concentration of some selected proteins present in human plasma fibrin clots measured by MED FASP (LysC + Typsin + Chymotrypsin) method combined with LC–MS/MS and Total Protein Approach (TPA)SERPINF2A2MSERPINC1APOHF9F5F8F12F13A1F13BFGAFGBFGGFN1PLGF2VTNVWF

Genes (423): PRG2, PGLYRP2, PTPRJ, ZMYND8, PZP, GSTP1, PFN1, ME2, VASP, TUBB1, DDOST, APOA2, WDR1, FBLN1, SERPINA5, ANK1, GP1BA, CALML5, F5, GLUL, CD36, COLEC11, SPTA1, ORM1, ZYX, MASP1, APOC1, TPM2, MT-CO2, TWF2, SRGN, F12, ATP2A3, APOB, MYL6, CPB2, C1S, VPS8, MAN1A1, DCD, APCS, KALRN, HBA1, C9, SERPIND1, PGK1, A2ML1, APOM, AFM, VTN, PKM, SAA1, GOT2, CAPNS1, F2, BIN2, FLNC, PARVB, ATP5F1A, CLIC1, MLEC, CAT, CAPN1, METTL22, CRTAC1, TPM4, NBN, SLC25A3, SPC24, KRT33B, MTCL1, UBA1, CTSG, PRAP1, PCYOX1, F2R, TUFM, HGFAC, C4BPB, RDH11, DMBT1, EPB42, MYH9, PIGR, C8A, TERT, PIBF1, CLTC, CYB5R3, CCT3, SFN, PRDX1, VDAC3, SERPINA4, PCDHB12, LDHB, IQGAP2, LRP5, PIP, DLST, ILK, GZMB, C8orf58, LTBP1, CASP14, C1QB, HSP90B1, MYO7B, MYH14, ITGB1, HSPA5, CATSPERB, KRT1, PIEZO1, ARG1, PTGDS, MYL9, CAP1, ALKAL2, NEK2, CPN2, TUBB8, EFEMP1, MAN2A1, CORO1A, DSP, CFB, APOA1, C4A, EMILIN1, SOD2, SPP2, HPX, TAGLN2, HBD, ACADVL, UGGT1, C1QC, MBL2, COMP, APOBEC3H, PLG, ACTN1, F9, KPNB1, RAB14, CCDC38, CFH, APOF, BMP1, ESYT1, TTC14, PROS1, ADD1, ABCC11, HYOU1, KRT35, STIL, ZG16B, PRDX3, ARHGAP1, MCPH1, EPYC, THBS1, SERPINF1, OXCT1, ENO1, LYZ, GPD2, GOLGB1, KRT32, LGALS7, C1R, CD5L, GNAI2, CFI, APOA4, BLMH, NWD2, GNAZ, FABP5, DSG1, LOXL1, SERPINA3, LGALS3BP, NPNT, AZGP1, CELSR2, C4BPA, CDH1, ORM2, QSOX1, PLTP, C6, SERPINC1, FGA, PRDX4, CAMSAP1, MMRN1, ACTR2, FGL1, SACM1L, SPTB, CILP, HSPG2, PNMA2, STOM, CALD1, EFEMP2, APOD, HLA-A, GALNT2, DNM1L, FBLN5, COLEC10, SERPINE2, KRT9, SRRM1, PNP, RAB37, SERPINA10, A2M, CAPZA2, KLKB1, AHSG, ADIPOQ, SFXN3, PRDX6, ANXA1, SBSN, FLNB, TBXAS1, ITGA2B, APOH, IGFALS, IDH2, APOL1, YWHAG, MED22, VCP, CAPS, C5, FBLN2, PGRMC1, TUBA4A, CAVIN2, ITIH3, ECM1, C8B, COL6A3, SERPINA7, APOA5, STIM1, TMC5, ALDOA, TPI1, FETUB, HP, H4C1, RAP2B, APOE, P4HB, UNC13D, C1QA, HSPB1, ITIH2, CD14, PSMB10, YWHAZ, MARK4, FERMT3, SERPINB3, HK1, GAPDH, HLA-C, ATP5F1B, SSR4, MFN2, PCBP1, ATP5F1C, C8G, JUP, PHF3, PRG4, ITIH4, CIT, LCN2, CD9, B2M, CETP, SERPINB1, VAPA, S100A9, RAB10, IGLL5, PDIA6, LBP, PDIA3, FGB, LRBA, CANX, AGT, SEC22B, TCHP, ANGPTL6, CSTA, SLC25A5, ARPC2, TTN, ITGB6, C4B, C7, VCL, MST1, SERPINA6, NID1, ITGB3, GC, APOC3, SERPINB12, DNAH3, HBB, FHIP2A, GP9, FCGBP, PRH1, HBA2, TLN1, HRG, CFL1, PON1, SLC4A1, TGM3, HSD17B4, KRT6B, RAB27B, CADM1, A1BG, CALR, YWHAE, CORO1C, CTSD, ZFP2, MEIOC, TTR, GPX3, ARL6IP5, HPR, FLNA, S100A14, TGFB1, RTN4, HLA-DRA, ITGA6, PRDX2, IFT80, TGFBI, PPBP, SERPINA1, PKP1, SPTBN4, S100A8, CD109, TGM1, PCOLCE, TRIM72, FGG, L1TD1, PTGS1, KRT17, AMBP, ATP5PO, GSN, G6PD, CES1, LRRC41, DNTTIP2, NDUFS1, ARPC5, DSC1, FCN3, CLDN5, PHB2, POLG, SERPING1, SLITRK3, ACTR3, ZNF292, RPN1, CDHR2, CEP290, SLC2A1, SERPINF2, HSP90AA1, LPA, OIT3, CPN1, RNF19B, GANAB, F13B, SERPINA11, PLEK, MFAP4, VDAC2, BAZ1A, SERPINB4, SELENOP, PECAM1, USP42, TF, GP1BB, CP, CLU, F8, KNG1, LCP1, STX11, KRT10, ITIH1, DHODH, C3, VWF, F13A1
Column: 12014_2017_9173_MOESM2_ESM.xlsx-proteinGroups-Unnamed_2
Caption: Recently, a protein quantification method called Total Protein Approach (TPA) has been described [**2**]  Additional file 2: Table 2. The list of proteins identified by MaxQuant software in plasma fibrin clots from patients with VTE, which were measured using pipet-tip strong anion exchange (SAX) protocol combined with LC-MS/MS and Total Protein Approach (TPA) (n = 4 per group)

Paper: PMC5706328
